Source: Rummagene, which extracts columns of genes from supplementary tables. Genes are given as human symbols even where the study used another organism, and not in the table's order.

Genes (2318): HYAL1, TAFA2, CDO1, IGSF9, NPR3, TDO2, CEP55, HMGA1, WFDC10B, SUSD4, CDC42EP1, FABP5, EMP2, TRPC6, S1PR3, NUP210, TLL1, LAMP3, PRSS12, PSAT1, CD180, TNS1, GATA6, ANO3, MYH2, B3GALT2, CBX8, EIF5, FUT2, SCN4B, PHLDB2, PDIA4, NR4A2, CENPK, SLC67A2, CNN1, MESP1, SPRR1A, RAB3B, NRXN1, CST4, SALL1, CEP126, TLL2, FFAR4, ABCG2, MCEMP1, GNGT1, CDC42EP2, ECRG4, FOXA1, GRHL1, MAP2, C8orf88, PODXL2, MGAM, GPM6B, TRIM58, LRRTM2, PLPP3, SLFN13, FSTL4, CFB, RETN, CD24, RPL39L, FYN, RADX, THBD, SLC13A3, COL6A5, SCN2B, IL33R, PPBP, CCNO, SLC46A1, CELF5, HOOK1, CATSPERB, LMOD1, CYP3A5, BLNK, CEACAM5, KRT19, LRRC18, PTPRG, LTB, NKAPL, AMER2, LIMS2, SLC5A9, GABRB2, VWA3A, FCRLA, FUT8, PDE5A, TMEM116, S100P, TCF4, CCDC169, FIGN, COXFA4L3, MAPT, ABI3BP, KLF9, KCNMB4, FPR1, MYEOV, ANP32E, GYPC, RNF43, ACP6, SEMA3G, MFAP3L, KIF18B, SLC7A11, TLCD1, RNF144B, TENM4, QKI, ALPK2, SLC24A4, PKHD1, CLEC4E, KLRF1, TEX9, MT1F, KRT6A, IL22RA2, CSMD1, CA10, CALCRL, TTK, MXRA5, P2RX1, SFXN1, SMPDL3B, BTG1, HINT3, FCGBP, LGALSL, PHACTR2, LCT, SRCIN1, BEAN1, SYN2, ALDH3B2, CFTR, CD93, CCDC178, PON1, IGFBP3, CDC20, DCC, PRSS2, LAMA3, NMU, SLC2A11, NOX4, OTUD7A, P2RY14, SCUBE3, CNOT7, GSTM5, SPAG8, FBLN1, CDCA7, PLPP5, CFAP46, TRHDE, BIRC5, TCEAL7, SYT15, SORBS2, RAI2, OTOGL, COL22A1, PTGER3, SACK1B, SLC6A2, CEACAM1, GPR161, ANO2, CAVIN2, YPEL4, PTPRD, SNCA, TNNC1, H3C7, B3GNT3, MEX3A, COX7A1, INTS11, SLCO5A1, SMURF1, HOATZ, ASPM, KANK3, PLA2G1B, HELLS, AP1S1, MME, CORO2B, RAB11A, ACTG2, ALKAL2, LILRA2, ESRP1, ATP1A2, CLDN18, SLC1A3, TRIM71, KL, CDH1, NECTIN4, ABTB1, ADGRF1, LMO7, AKR1B10, FREM3, RHD, ARHGEF15, RDM1, ODAPH, DNAJC15, IL4I1, FGD5, DPP6, CCDC198, SGPL1, CD300A, NXF3, ELF3, FREM1, LRCH2, F10, GPC3, FRMD4A, MINAR1, S1PR1, LDB2, NEXN, VSIG1, GRTP1, PITX2, TAMALIN, MYOC, STK31, FUT9, KRTAP4-1, NRG1, JUND, SUGCT, CCNB1, IL1A, POF1B, TRPC3, STARD8, ZNF750, SULT4A1, C1orf21, STEAP1, OTUB2, SLC9A1, C1orf115, EHF, APBB2, PRTG, FLACC1, SRD5A3, TTN, ADAMTS8, CD5L, CD101, DCDC2, PLAU, KIAA0408, WFDC2, SEC14L3, CSRNP1, MUC3B, RGS2, HSPB8, MUC1, VIPR1, PDK4, CFD, RNF24, SHROOM4, IGSF10, SLC25A10, RASSF2, RNF207, C5AR1, MT1H, MRAP2, ECT2, SULF1, SLIT3, RDX, ADGB, OTULIN, FAM162B, FGFBP2, CLDN2, TSPAN6, MUC16, FAXC, DPEP1, MICALL2, SPRR1B, TCEAL2, BAALC, KRT8, ADAM8, S100A10, KAZN, ASTN1, EMB, SLC52A3, FKBP5, CYYR1, AGER, GFRA2, NLGN1, CNGB1, ZNF117, BAAT, RAMP2, APOLD1, PNKD, SELP, ANTXR1, SPINK1, EIF1, KCNJ8, SLC51B, CDKL1, MMP15, TNFRSF10D, KCNE1, CXCL5, ZNF331, LGI3, PCSK2, NES, FOXM1, IL18RAP, NTRK3, FST, PIK3R1, PPFIA1, ITIH5, ESAM, KCNK5, BRIP1, NETO1, HSPA12B, CD164, GGCX, STC1, EPYC, MAPK6, NAP1L5, AVL9, NCAPG, F11, HEY1, NPR1, KRT222, GOLT1A, ERICH3, CXCL2, LRRC2, DPY19L1, RIMKLA, MIF, GDPD1, ACKR1, ARAP3, COL6A6, FBXO17, ADAMTS1, CRTAC1, TM4SF1, LILRA1, KNL1, KCNK12, SLCO2A1, BICDL1, KLRD1, CP, CLU, TUB, DPT, H2BC11, LGI2, HMGCS2, LRRC32, LCN2, CENPU, ANKRD7, GALNT16, L3MBTL1, TGFBR2, WDR72, NT5DC1, IL6, CYP2J2, ITLN1, ADRB1, ACSF3, FGF2, HMHB1, IGSF3, GABBR2, CAVIN1, CDKL5, CDKN2A, CLEC14A, DSP, FOXP2, ABCA9, KCNMB2, AGR2, MFNG, DOCK4, SYT12, DAGLA, IL33, WFDC3, PDLIM2, WNT2B, CXCL12, SPAG4, RGS13, PRX, RPGR, TRAF4, SH3RF2, B3GALNT1, SORBS1, ADGRL4, CKAP2, SLCO1A2, MYOM2, SIGLEC16, ERP44, BMAL2, TAL1, AGBL1, PLEK2, GLS2, CARD14, THBS1, CA2, DSTN, IL3RA, SCN8A, FGD6, DLGAP5, ATAD2, CBLN4, THBS2, FOSB, ADAM23, SLC28A3, RCAN3, ALOX5, OLR1, TIE1, GFRA1, RBM34, FCN1, FCN3, NOTCH4, SLC1A7, NUDT4, ZNF366, PTPRO, RSPH4A, BUB3, ABCC9, GADD45B, GPR84, KLF15, TMEM47, CNTLN, OSR1, CYP3A7-CYP3A51P, RAB27B, MS4A7, PRAM1, ALB, PTPRH, UPK3B, SEMA3D, RAD51AP1, CFAP210, SLC60A1, LAPTM4B, GATA2, THADA, FAM111B, CIMAP1C, SH3GL2, FCGR3B, SMTNL2, CETP, DGKE, ARHGEF10, GINS1, ABCG1, SHE, TNIP1, PPP1R16B, IGFBP6, RETREG1, ARG1, VPREB3, CCN5, CCL23, GPT2, TMEM54, OVOL1, TLNRD1, FBXO16, BEX1, DLGAP1, APELA, ARHGAP29, DMAC2, MYOZ2, SYNPO2, ADGRG6, PCOLCE2, SLCO4C1, FAR2, FBXO32, PAICS, SACK1E, CDCA3, CYCS, INPP4B, ADTRP, ANKRD1, TC2N, H2AC8, KIT, ADD2, CHN1, FPR2, GAD1, NRK, LIN7A, EOGT, BMPER, DENND3, SBSPON, CILP2, SCNN1G, SPINK4, DBH, ATP6V1C2, COLEC10, FOXO6, MT1HL1, CPNE4, CYP26A1, S100A2, PBK, PHLDA2, ID3, DUOXA1, LRRC8E, PYCR3, ACAT1, SNX22, DPP10, SYCP3, KDELR2, PLEKHA6, FEZ1, DCN, SLC9A2, LSAMP, GLDN, ADGRL3, TMT1B, PLCXD3, PC, PKDCC, ITPR1, GDF15, LRRC36, RSPO2, TOX2, RHBDL2, AOC1, BLACAT1, PAQR5, CDCA2, TNR, HJURP, FUT3, RBP4, HSPB3, SLC46A2, SIK1, MXRA7, ELMO3, UBFD1, PPP4R4, TACC1, TPSAB1, NEK5, TMEM238, ELAPOR1, GPR4, ABCB1, ITGA8, CDH13, CYP4F12, H1-5, MICU3, RSPO3, CST2, CLIC5, MMP14, ADAM12, CDHR3, BMP5, SCGB1A1, OCIAD1, CHST6, GIMAP8, PPP1R14B, MND1, PCSK1N, TICRR, IGLL5, STYXL1, RPS6KL1, RORB, PABPC5, PCSK5, ECM2, PTN, ARSL, CENPI, SLC41A2, C1orf53, FRY, DENND1A, CYP7A1, CTHRC1, F3, PEAR1, GPD1, EGLN3, EFNA4, TTC29, EGFL7, UGT8, HBS1L, MELK, GARIN5A, OSBPL6, CAB39L, TMEM204, PZP, RMI2, FOXF2, ZEB1, NPC1, CXCR2, SDC1, MTMR3, TKTL1, ADAMTS17, LAD1, TNS4, NT5E, TNFSF11, ATP8A2, ART4, SULT1C2, ANXA3, PDE2A, MS4A1, CMKLR1, LCN6, XDH, PROC, AHNAK, IYD, USP2, FAM43A, GRIK2, LRG1, PKIA, COMP, TMEM92, COBLL1, ENPP2, KCNK17, ADM5, ARHGAP31, SLCO4A1, GINS4, C1QTNF7, OGN, GRIA3, PODXL, KREMEN2, NHSL2, MARVELD3, TTC23, EPB41L5, SETBP1, XPR1, DNAH12, PLAC9, EHD2, SYCE3, LPL, HOXA5, C11orf97, DMRT2, DTNB, POGK, SELE, PRDM11, ARG2, WASF3, PMCH, KCNJ16, SLC19A3, GPR82, FLNC, HIF3A, GPR160, ABCA3, INSYN1, VWA3B, ACSM2A, NKG7, MSR1, ANGPTL7, ABHD6, DNAH17, ADAM33, HBEGF, HOXC11, SLC1A1, S100A8, ADAMTS9, GPX3, KISS1R, TBX5, TMPRSS13, UMODL1, PALD1, IL1R2, C6, HLCS, SPEF2, MAB21L3, EPHB3, ST6GALNAC1, DYDC1, CCNF, SPOCK2, FRMD5, SLIT2, SPMIP6, COL17A1, HYAL2, NLN, PCGF3, TLR4, OTULINL, EXOC6, CASQ2, CRACDL, CACNB4, PDCD1LG2, ACE, SSBP2, ITPRIP, CDC25A, TM4SF4, CPED1, NUF2, VRK3, EPB41L2, SCAI, PKIB, SPC25, BCHE, CCK, ZEB2, GALE, ENTPD7, PLAGL1, RBMS2, CACNA2D2, KIF15, PLP1, FCRL5, RGS10, GIMAP1, NUP88, LAMP5, HCAR3, EMCN, NTNG1, RAD54L, RGS7, TIFAB, CX3CL1, CDH3, ZG16B, PMS1, UQCRB, DDX43, SFTPC, GIMAP7, CDKN1C, EDN3, CFAP52, TFR2, PF4, C1QTNF2, CA4, FNDC1, FGF12, SERPINB2, ADCY4, PEAK1, UBE2T, LYPD1, SPIDR, SIGLEC11, SPAG5, DELE1, NOVA2, MT1M, RAPGEF4, KCNQ2, PRSS16, CLDN4, GPR17, MKX, PAX5, CDH19, DPP4, RBMS3, RTKN2, DNAJC22, ID1, COCH, SLC39A4, KRT16, EPHB2, HS6ST2, AGTR1, FGFR2, AIM2, SLC6A16, COL13A1, GPA33, DMRTA2, MFSD6L, DNAH1, MCAM, ICAM2, P3H4, DPEP2, CDCA8, KRT80, CCDC141, PCP4L1, SLC44A5, ILDR1, DIO2, GPR87, ADAMDEC1, TMEM63A, SBK1, IBSP, MAPKAP1, INAVA, MUC13, ERVFRD-1, DERL3, OCIAD2, GJB6, TRPM8, TMEM232, SLC6A4, GYPE, FZD10, IQGAP3, ENTREP1, PCDH12, CST1, MDK, TMEM184A, PEG3, S100A12, PLPP2, ACSS3, KIF11, SOX2, CLEC12A, SPDEF, PKNOX2, AOC3, CDCP1, C14orf132, LIMCH1, MPDZ, ENDOU, WFDC1, SALL4, MCRIP2, SMIM22, STX11, LVRN, BMPR2, SAXO2, TDRD5, CWH43, SPRING1, ALDOB, TSHR, MT1G, P3H2, MMP17, MGAT3, MOGAT1, MPZL2, KCNK1, GLB1L3, ACOXL, MAOB, C1orf87, EMP1, ATP1B1, ZNF789, PGC, IL5RA, TMPRSS11E, UBASH3B, TMEM74B, TCF21, MMP12, ID2, HIBADH, GPR20, CASS4, TNNI2, IFT57, CD79A, EFEMP1, PCDH7, CFAP100, DACH1, PDLIM3, ABCA6, MRGPRF, SFRP4, RNF125, KCTD15, PABPC1L, ACACB, ORC1, KIF26B, BMPR1B, C9orf72, SART1, WDR17, CYP27B1, TUBB6, DIAPH3, CLIC6, ZC3H14, KRTCAP3, COPB1, TPBG, CD19, FILIP1, LRRFIP1, SRPX, ZNF837, MAL, KIAA1217, EEF1A2, PTK6, GALNT6, SCN3A, HK3, QTRT2, INKA1, RAB11FIP1, ANGPTL1, CANT1, ST6GALNAC3, CDH5, RAD18, PPARG, LRRC15, GAS1, SPX, RECK, GOLM1, SVIP, PID1, RGS5, TMIE, LYVE1, BMP8A, RNFT2, CLRN3, FAM124B, ITPKA, HMMR, GUCA1A, ADGRE3, SEZ6L2, CYP24A1, DSG2, NKX3-2, CLC, H2BC17, CNTNAP3, TBX3, DIPK2B, ZDHHC14, CD207, ACKR3, RASL10A, IGF2BP3, FGF14, SYNE4, CR2, LDLR, PIK3R4, PLA2G2D, PCM1, ARHGEF19, MCC, TRABD, FAXDC2, PPM1F, TENT5B, HSD17B6, KIF16B, WWC2, MAP3K13, CAV1, SLC11A1, LYNX1, FTCD, SPTBN1, SPAAR, PPME1, BCAT1, FLT1, NXPE3, RGS12, PTPN5, LRATD1, KICS2, DAP, NAP1L4, ANKFN1, EXOC3L1, MSX1, RAB27A, RAP1A, BMX, KIF14, EBF2, NLRC4, NAALAD2, CDC25C, PGAP1, BSND, TCN1, MAD2L1, FUCA1, MXD1, SLC39A8, RAB38, TMEM132C, RADIL, ECSCR, FGF11, HBB, ELAPOR2, MKI67, CYP4B1, JAM3, S100A4, PKHD1L1, UGT2B28, MCOLN3, GALNT7, XG, TTLL7, MCHR1, SLC12A8, ATP2A2, ZNF462, TMEM106B, BAIAP2L1, KIF4A, MYO7A, GMDS, FUT6, AURKA, KALRN, HKDC1, RPP30, NPC1L1, SLC2A5, CTXND1, RIPOR1, KCNT2, P2RY12, CA14, TACR1, SEMA4B, DDIT4L, HECW2, PGAP4, CAMP, TEKT3, DSC2, CYB5R5, CEMIP, NKTR, CSF3, CDC45, GALNT2, TNFRSF12A, RELN, ADPRH, PCDHGB7, MAPK11, MAP7D2, RANBP3L, EYA4, MYH11, ADCYAP1R1, HGF, PDE3B, ECE2, CD84, EDNRB, SMPX, INMT, GHR, HORMAD1, GPRC5A, PTK2, MYNN, ERBB4, TMEM144, C11orf86, KRT76, EFNA2, RAB26, ORC6, DNASE1L3, STK38, GPBAR1, SGCD, AGTPBP1, FHAD1, SH3BP5, ZBTB16, RERG, FLT4, FHL1, ALDH1A2, CLEC4M, DLC1, OLFML1, FAM13C, RASIP1, MS4A15, LRRN3, MYO15B, RHOJ, SLC52A1, SLC25A15, DNAJB4, LMO2, NR4A3, CLPTM1L, SEMA3F, MSMB, MAGIX, CTSW, TTC9, AGTR2, TNFRSF21, ADGRF4, MMRN1, TRPC4, EN2, ASPHD1, TMPRSS4, ASF1B, SP8, KLK10, BUB1B, P4HA3, TOX3, DNAJC12, SCN1A, IDS, KCNQ3, GABARAPL1, CNRIP1, VSIG4, REEP6, KCNN4, H2BC9, ZNF423, TRIM31, USP31, PIAS2, GJA5, GJA4, BNIP2, PRPH, NOSTRIN, ACMSD, PTPRR, FIBIN, LIMD2, FOXF1, SPTB, AFAP1L1, SEL1L2, LIFR, EPN3, SAMD5, LY6D, NQO1, HRCT1, GALNT13, GPR37, CABCOCO1, ARSD, E2F7, RYBP, MROH1, GIPC2, UNC5CL, GGT5, PRIMA1, SGIP1, DRC2, PTCH1, DNM1L, SASH1, ADSS2, RASAL1, UACA, FBLN5, ADGRG4, LONRF1, SMAD9, MTUS2, NEGR1, OGFOD1, ESYT2, MYBPC2, CHAF1B, DLL1, RBPMS, KRT75, GPRIN2, GNLY, SOX7, HOXD1, KIF23, VMP1, HEYL, HLF, DNASE2B, MMP1, KCNN3, MYBPH, LMF1, STON1, KRT6B, PDZRN4, KDM4C, TXNDC17, MAP3K20, MUC20, RXFP1, KIAA0040, NR4A1, ATP6V0A2, MYH10, VTCN1, TMEM178A, INTS4, PALMD, CCNE1, ATP10B, GDF10, IL2RA, SVEP1, ASPH, SERTM1, INSC, IRAK3, SERPINB5, BTBD18, MAFF, MCM2, EPHX3, LYPD3, GUCY1A2, TMC5, PON3, SRPX2, EPHA10, FOXA3, COL5A1, SFN, EGR3, TGFBR3, TTC22, CCDC24, PREX1, CASKIN2, VSTM4, CCDC69, SULT1C4, ENPP6, SCG5, PCNX2, MEGF10, DEPDC1, MFAP5, GREM1, TRPM6, NOS3, PITX1, DOK6, TMEM88, LSR, MYOT, ARHGEF26, FZD4, MAP3K19, RMC1, PPP1R3C, SLC44A4, PROK2, MMP7, PIK3C3, HSPB2, KIR2DS5, TOP6BL, BLVRA, GNAT2, CYP7B1, EHD4, COL11A1, NDRG2, ATP6V0D2, SYT16, GOLGA7B, SLC2A1, STEAP3, TLR8, CELSR3, ARHGAP6, VEPH1, SMIM31, CYP4F3, SLAMF7, S100A3, SSTR1, ACTN2, CCR4, PIP5K1B, E2F8, MCM10, CFAP91, ANGPT1, APOL3, MYRIP, TFAP2D, IL17D, TENM2, LRP4, LRRC31, S1PR5, RAD51B, ZNF536, KLHDC8A, LEMD1, FNDC4, MT1E, ABCA12, GTSE1, ZNF280B, RAMP3, MTCL2, RNF112, PARVB, MYCT1, NUP62CL, SPP1, HGD, CHRM3, TTC39A, ANXA9, CNKSR2, THSD7A, MT1X, CAV2, CNTN1, TSC2, PCDH10, CAMK2N1, CTTN, PDE4D, TFAP2A, STYK1, BIK, EML1, NEBL, MGAT4A, SOX18, ABCA4, SEMA5A, POU2F3, GFPT1, PACRG, UHRF1, GLIPR2, LATS2, NFASC, OSBPL3, TOP2A, CFAP251, RGS11, SPINK13, TPPP, PLAC1, PKIG, GJC1, SHCBP1, CRYM, SLC27A6, RGS22, GGCT, SPC24, CASK, NEDD4L, CLTRN, TGM1, BMP2, GCNT3, GFUS, KCNAB1, SLC30A9, SIX1, YBX2, WNT7B, FLRT3, FRK, SNX2, RHBDL1, CD36, KANK4, PDGFB, HLA-DOB, EBF1, DNAH9, LCOR, HLA-DQB2, LGSN, KLHL41, CSPG4, SRD5A1, GNL1, EGF, SNCG, TMEM63C, ITM2A, BCL11A, TNFSF14, EGFR, STIL, RUNX1T1, H2AJ, MEIS2, PTTG1, FIGLA, MMP11, STX1A, SPRYD7, CNGA3, STK32A, ARPC4, CPB2, SGPP2, SCARA3, RAB23, GPER1, PMEPA1, ZWINT, CDKN2B, SACK1F, DZIP1, PTPRF, SCN3B, RGCC, MYT1, MSI2, ALDH18A1, MEP1A, PCP4, SYT7, DES, TEK, COA1, C1QTNF6, HMGCLL1, ULK4, SERINC2, FHL5, FUT1, SLC5A7, KLHDC7A, MYO3B, SRL, BCL2L15, MACC1, JMJD4, AADACL2, DLX5, RASSF9, NKD1, FBXL18, FAM110D, PRSS35, CKAP2L, IFRD1, ACOT11, ADGRD1, VSNL1, RBM20, MVB12B, PLEKHG4B, RUFY2, MAFG, AFF3, CDT1, FAAH2, SCEL, NEIL3, AQP9, INPP5A, FRAS1, MYL12A, FAM167A, SCARA5, MS4A2, SLC16A7, CA3, FGL1, FARP1, SGCE, VSTM2L, PRDM5, ERO1A, ANOS1, CXCL13, MEOX2, NPY1R, STARD9, TENM1, TRABD2B, KLRG2, NEK2, FMO2, ARC, SYNGR3, TMEM182, NAV2, GAMT, SORD, XKRX, TSPAN2, FANCI, CFAP161, VSIR, PPP1R14A, GPR19, PDZK1IP1, SMIM1, COL9A3, TEKT5, TMEM100, SNAP25, AURKB, PHKA1, CACNA1D, MEIS1, AIF1L, FBXW2, TBXA2R, PAFAH1B2, PGM2L1, FAM171A1, MAP3K8, RSPO1, SHOC1, ADORA3, ARHGEF39, FCRL4, ADCY8, TAC1, CBFA2T3, FA2H, DPY19L2, DEPTOR, IL18R1, HMBOX1, PNMA3, SOBP, SH3GL3, GALNT3, CLSTN2, AOX1, OSMR, CELA2B, EPHA5, ANK2, TMC4, UBE2C, CD1A, SLC29A4, RASAL2, HSPA1L, F12, PREX2, SKA3, GRIN3A, OLFML2A, CCNB2, TIMP1, STXBP6, GSDMB, CLDN11, PPEF1, HES6, FERMT1, BAIAP2, PRG4, RYR3, NR5A2, MMP3, TK1, SGCG, TLE4, CCNA2, SIK2, VNN2, MRC1, AIFM3, BMP6, GRHL2, CXCR1, GRK5, RASGEF1A, CXCR5, WNT11, REEP1, GPX2, TRIM5, PHACTR1, PAX9, HACD1, MARCO, CEACAM7, DBNDD1, WDR86, PDE6A, LGR4, POU2AF1, ABLIM3, ESCO2, KIF20A, ACKR4, C8B, VGLL3, ADAMTSL1, IGFL2, ABCA8, MYBL2, CDKN3, FOXP1, MYL9, CLSPN, HMGB3, FANCA, CYP27C1, RECQL4, NCAPH, COL1A1, SPP2, ADGRG3, H2AC17, AZU1, HHIP, PHEX, SH2D1B, MAPK14, RBM24, HSH2D, PTPN21, IGFBPL1, PRR36, FXYD1, PLA2G7, CD300LG, RBPMS2, TROAP, DYNC1I2, LAMA4, ADIRF, CXCL14, NOL12, PLAAT1, CENPM, TBX2, SEC24A, TMOD1, TMEM108, DNAH2, LMCD1, SIX2, AUNIP, ETV4, UNC13C, RASSF6, LRRN4CL, BUB1, NPNT, ZDHHC9, PLPP4, STMN2, TRIM63, RPS15, ADAM28, CCN4, CTNNAL1, CHRNA1, LY6E, PTPRM, ALG1, ADRA1A, FABP7, IQCN, CCL13, LTBP4, PADI4, PAK6, GJB2, TYMS, PLLP, LDB3, TEX11, RPS19, FOXO1, PTGFR, PGR, H2BC14, P2RY1, PCDH17, GYG2, ENC1, AADAC, KLK7, GJB1, TNPO1, DUSP1, SAMD12, CCL22, PCSK9, SGCA, CCIN, TXNL1, STARD13, BET1L, KLF6, GPIHBP1, FAM199X, SLC35F3, HNF4G, ENG, SSR4, ADARB1, OR2L2, SNTG1, CHRM1, NRARP, RBP7, ARHGAP44, ADAMTS16, PAFAH1B3, GABRA2, CCDC85A, MAMDC2, FHL2, ASPA, OR1J2, SARM1, HECW1, MMP28, GALNT10, TMEM177, ZYG11A, RUNDC3B, SOCS2, TPPP3, MYO6, SCN7A, USHBP1, SNX5, GSTA3, SOX17, LIMD1, POU3F2, SOX4, SEMA6A, FXYD6, ANXA1, PLCE1, ARHGAP28, LAMC3, CCR8, FYB2, MMP13, PDZRN3, BCO1, SERTAD4, C5orf46, MESP2, LILRB2, SOX11, SEMA6D, CFL2, COLGALT2, SLC39A11, ZNF385B, CNTN6, IL37, TRIM59, CAPN8, ST14, ADH1B, KLF4, ROBO2, MYZAP, DOK5, PCLAF, TIMP3, DKK2, TUBB1, FGFR4, C2CD4A, GFOD1, FOXE1, CENPE, NFIB, MMP8, HDC, ARHGEF16, KIF26A, KCNQ5, CD52, C1GALT1, NGEF, CABYR, NHSL1, SYNPO2L, GRHL3, FAT3, BCL6B, NHS, CRYAB, GABRQ, PMP22, QPRT, P2RY6, DAPK2, SFRP1, CHRDL1, SLC67A1, KHDC1, PTGIS, SH2D3C, PAK4, EME1, VIP, H1-3, FGF18, EPS8L1, TP63, CLEC2B, ERG, ARRB1, PDE7B, PDZD2, CTNND2, KRT15, TEDC2, ITIH3, CELF2, SLC6A13, CASKIN1, NEK6, PPARGC1A, KRT81, KIFC1, FRMD3, SMAD6, CREM, NICOL1, CERS6, ENTREP2, DNAI2, POLQ, SYDE2, ITGA11, SIGLEC6, SYT2, HDGFL3, FGF7, RS1, RERGL, HMGA2, CKM, BTNL9, NTRK2, MYRF, DST, CNIH3, KCNK15, SLC2A3, MFAP4, SHANK3, ONECUT2, HEMGN, DENND2A, CDH6, ANKDD1A, WIF1, CRISPLD2, CDCA5, ARGLU1, PMAIP1, HEG1, AP1M2, RHOV, MB, CHI3L1, KRT14, FEN1, MSRB3, SLCO1B3, RAB25, PPP1R14D, FILIP1L, NR2E1, KLF2, AGMAT, ARK2C, ADAMTSL3, TMEM181, TIGIT, PTGES, NRN1, KCNA5, CCM2L, TINCR, FCRL2, GCAT, NDC80, MTA3, HABP2, NFIA, LGI4, JPT1, KLHL4, ANLN, SYNE1, FAM107A, ENO1, ITGBL1, PCYT1B, ODAM, YIPF4, PCDH9, ROBO4, JAM2, SAMD4A, MYLK, LHFPL6, PTGDR, RASL12, CPEB1, TRPV2, CES3, TFAP2C, AVPR1A, MEOX1, ERICH5, PRICKLE2, DLG3, TMTC1, HOXA3, LRIG3, IL11, NECAB1, SLC29A2, DUOX1, SOX5, DNAH14, ZNF677, CEBPD, GPM6A, IL36G, DTHD1, PLEKHH2, LRRK2, NDRG4, PDE1C, GPR146, C10orf67, COL4A6, F2RL1, MMP9, NOX1, CCDC68, PRKCH, SACK1A, FLI1, ANKRD29, EDN2, SLC14A1, LRRTM4, CRACD, FDCSP, KCTD16, CENPF, ZBED2, SFTPD, RALGPS2, RCC1, RNF182, PROM2, FSTL1, CNR1, ESPL1, MMP10, MAPK13, NCKAP5, ADCY7, HIGD1B, ETS1, AFF2, ITGB8, DIAPH2, ABCC3, MYRFL, BCL2L14, GFRA3, RRM2, ATOH8, UGT2B4, PPFIBP1, TSPAN18, MAF, JCAD, EDN1, CUL3, PLCB4, CLDN6, VWF, CELSR1, AQP4, CRABP2, MYOCD, ACADL, ZPLD1, KIF6, PTGFRN, IVL, GPR162, DYNLT5, NLRP12, CXCL3, AKAP12, HOXA4, PCCB, CAT, PAK1, ZIC2, RPL15, ADGRL2, FGF10, BPIFA1, AQP1, GRIA1, COL24A1, UGT2B15, RUNX2, RMP24, FAM124A, NRIP3, SNRK, ADGRE1, CLDN3, PRKCE, DGKH, EPB41L3, ALDH1A1, UROS, KDELR3, TMEM45B, TRIP13, SLC35F2, ZNF471, ITGA1, EFR3B, TTC28, RAD21L1, CYRIA, N4BP2L2, S100B, C7, ARL9, TRAIP, NPAS2, TMPO, TDRKH, SLC24A2, AKNAD1, CPA3, FAP, H4C11, PPAT, PEBP4, SLC9A7, RTCA, CNFN, TNS2, EIF3M, RFLNB, PRELP, CEP15, EFCC1, AP1G2, ACSL5, SEL1L3, KIF17, TMED3, ACE2, CFP, PPARGC1B, CDC6, SHC3, CASP12, DHRS13, GIMAP6, GREM2, KLC3, AKT3, ANGPT2, RGS17, TPX2, GLB1L2, PTPRB, PYCR1, TADA1, SLC25A27, NTN4, DCHS1, ADCYAP1, KLB, JMJD6, ELMOD2, ARL14, CRLF1, MELTF, MCM4, RYR2, JAKMIP2, KRT4, ZNF85, KCNB1, TMEM139, GZMB, SYNM, ZKSCAN8, CEP43, CLIC3, NOS1, CADM2, CCL19, CDK1, NR2C1, SNTG2, TMT1A, NR2F2, MANEAL, CHEK1, PROM1, GKN2, CCDC102B, SPIB, ID4, NME1, SNX25, PGLYRP1, ANKRD22, HBD, PECAM1, KCNK3, ST6GALNAC5, COL4A3, CAV3, NUSAP1, ADRB2, DEPDC1B, FGR, PGM5, MUC5B, CD160, AGPAT4, CCN6, CACNB2, TIPE3, NRG3, GZMH, WDHD1, MNX1, MASP1, IKZF2, GNG11, TM4SF18, BZW2, PIEZO2, BHLHE22, TSPAN7, KIF2C, ZMYM2, CLDN1, TBX4, CCBE1, H2BC5, VAPA, CLEC1A, CBLC, CLEC12B, ADAMTS15, CMTM2, CCDC50, ACVRL1, MUSK, TRIM2, HILPDA, RAPGEF3, DAPL1, GINS2, TMCC3, BDNF, PITPNM2, CD34, MAST1, FABP4, RCCD1, ERCC6L, COL3A1, EXO1, PDE8B, EZH2, SIX4, TEX14, ENPP3, OIP5, HSPA13, MMRN2, TMOD2, PUSL1, CLDN5, HAS1, SOSTDC1, HTR3A, ADGRB3, EIF4EBP2
Column: medi-105-e48372-s002.xlsx-GSE31210-COL10A1

Paper: PMC13095244
